Paper: PMC5733162
Source: Rummagene, which extracts columns of genes from supplementary tables. Genes are given as human symbols even where the study used another organism, and not in the table's order.

Column: SCI2017-6319129.nxml--Gene
Caption: were the BDNF (NG_011794.1), VEGF (AY500353.1), NGF (NG_007944.1), and GDNF (NG_011675.2), as described in **Table 1**  PCR primers used to detect gene expression in ASCs, upon seeding in the three hydrogelsHMBSGDNFVEGFNGFBDNF
Genes (5): BDNF, VEGFA, HMBS, NGF, GDNF
